Paper: PMC12699886
Source: Rummagene, which extracts columns of genes from supplementary tables. Genes are given as human symbols even where the study used another organism, and not in the table's order.

Column: 13019_2025_Article_3738.nxml-Table_5-Unnamed_1
Genes (5): SMAD3, ACTA2, TGFBR2, FBN1, TGFBR1
